Paper: PMC8026051
Source: Rummagene, which extracts columns of genes from supplementary tables. Genes are given as human symbols even where the study used another organism, and not in the table's order.

Column: pone.0248097.s011.xlsx-SuppTable9-Unnamed_1
Caption: assess implicated genes, including JAK1 (Janus kinase 1), JAK2, B2M, PBRM1, IFNGR1, and STAT1 (**S9 Table**)  Selected somatic alterations.(XLSX)  Click here for additional data file
Genes (10): B2M, IFNGR1, JAK1, JAK2, MLH1, MSH2, MSH6, PBRM1, PMS2, STAT1
